Paper: PMC13721692
Source: Rummagene, which extracts columns of genes from supplementary tables. Genes are given as human symbols even where the study used another organism, and not in the table's order.

Column: v1.xml-Table_1-Gene
Genes (7): IL6, ADAMTS5, MMP13, GAPDH, MMP2, ACAN, TNFRSF1A
